Paper: PMC12505559 (part 6 of 7)
Gene lists read by software from the paper's tables and supplementary files (Rummagene). Names were converted to human gene symbols, whatever the organism studied; row order is not kept.

Column: 13287_2025_4696_MOESM5_ESM.xls-Fig3_TFORA-DPG02_Insufficient_Upregulation
Genes (117): C4A, GNLY, ATP2B2, F11, FRY, GC, IFITM2, CYP4A22, SMOC1, IFI44L, CPNE5, DTX1, IGFBP1, PSMB8, ADH1C, RBFOX2, RDH12, MTURN, F9, FKBP5, BCL2, SPI1, FYB1, APOC4, SRGN, ETNPPL, C4B, APCS, F5, KLKB1, SLC38A3, ROBO3, F12, FAM110C, SERPINF1, CUX2, CFH, GRB14, ZEB1, CAND2, INHBB, C1R, S1PR5, APOL3, TSHZ2, SCG5, HP, NPW, CLEC2B, C9, CTSW, IFITM3, TIGIT, CYP4F12, EOMES, HGFAC, IL36R, ADH1B, NFIB, IL1RN, ALDH8A1, ANGPTL3, SLC6A13, AKR1C4, TLR1, CYP21A2, CMKLR1, NUPR1, CFHR5, CPB2, HAL, VSIG2, CRIP2, GRM8, ORM2, ITIH1, CFHR1, ALDH4A1, PDE4B, ADH6, CYTH4, ARHGAP30, ZFHX4, CXCL12, SUSD4, AOX1, GFRA1, DEFB1, ORM1, IGFBP4, DNAJC12, HSD11B1, TFR2, GREM2, CYP4A11, CDKN2C, C1QA, STEAP3, SLC17A2, CD69, FGL1, ACSM3, ITIH4, ANKRD35, BST2, NFIX, PLIN4, IGFBP2, C2, B3GAT1, CYP3A7, NOTCH1, TBX15, GPX2, SPON2, CSF2RB, RASD1

Column: 13287_2025_4696_MOESM5_ESM.xls-Fig3_TFORA-Unnamed_27
Genes (56): ZNF683, IRF1, RUNX3, IRF5, NR1H4, ZNF662, TFEC, HESX1, FOXA3, HNF4A, CREB3L3, SP110, TF, ATF5, CEBPA, POU1F1, IKZF1, SP140, NR1I2, SEMA4A, PCSK6, TAL1, NR1H3, ZBP1, BATF2, HES1, NR2C2, ZBTB16, HLF, BATF, PROX1, KLF15, MLXIPL, STAT5A, SPIC, PLEK, ZNF154, MYC, PKHD1, IKZF4, RORA, TSHZ1, ONECUT1, ZNF541, AKNA, NR0B2, RORC, PAX5, FLI1, IRF8, NR1I3, NFE2L2, PPARA, AR, PRB3, ZEB2

Column: 13287_2025_4696_MOESM5_ESM.xls-Fig3_TFORA-DPG03_Favorable_Upregulation
Genes (101): NXPH4, PACSIN1, PDCD1, SLC4A4, C3, IKZF2, NTN3, KLRK1, ETV1, TOX2, PRG2, RPA4, LBP, SLC41A2, MICB, BAALC, SPP1, KIF21B, INHBA, IFFO1, HS3ST3B1, ZBTB7C, SCN2A, CD82, PCDHGB1, VASN, OLFM2, RASSF5, SLC43A3, GAS1, BACH2, ITGBL1, HHEX, ADAMTS10, LONRF2, PDGFRB, POU5F1, ADGRL2, CX3CL1, AGAP2, PIK3AP1, RASSF2, RTN4RL1, GZMK, IL1R2, FYN, TGFBI, CACNA1H, C2, KLF12, NIN, SERPINA1, ARHGEF26, RTN4RL2, VNN2, FST, PCDHGA12, SNAI2, MCM10, ALDH3A1, AKR1B10, NINJ2, SP140, CAVIN2, PAX5, PBX3, RAPGEF3, PCDHGB5, CCR5, MYC, ONECUT1, MSN, PAQR9, AMBP, PROX1, CCR7, ST3GAL1, AGTR1, SERPINA3, TRPM2, HABP2, ITIH2, LCK, NRP1, MEIS2, PRIM1, FLI1, SPNS2, SEMA3F, PLEKHA4, TDRD9, GYPC, CD38, TCF19, PCDHGA3, ANGPTL4, PKHD1, NEURL1, SLC43A1, IGF2, NNMT

Column: 13287_2025_4696_MOESM5_ESM.xls-Fig3_TFORA-Unnamed_40
Genes (308): NR3C2, ALX1, RGS11, BATF2, GLI2, TAL2, HOXD3, TRPS1, ZIC4, NR5A2, ETS1, RUNX2, DLX5, HOXA7, ZBTB16, EN2, KLF12, EBF4, MEIS1, DLX3, TF, DMRTC2, NR2F2, FOXC1, PRB3, SOX11, LEF1, HEY1, SIX1, PITX1, SLC22A4, NFATC2, TBX21, ASCL2, HAND2, RUNX3, ZNF80, SOX5, KIAA1549, HNF1B, NOBOX, HLF, FOXA2, LARP6, IKZF1, NFATC4, TOX2, SOX7, SHOX2, HIC1, PAX3, IRF4, ISL2, NPAS2, HOXA6, TBX18, RUNX1, RXRG, STAT5A, ZFP28, BCL6B, SOX6, EBF3, FOXN4, CREB3L1, DEPDC7, TRERF1, SOX8, TAL1, CDX2, FOXO6, ATOH8, HOXD8, ZBTB32, HOXB9, ZFHX4, ZEB1, MEOX1, KLF8, HOXD10, LBX2, FOXP3, AIRE, TBX4, ZNF556, POU1F1, TBX3, ATOH1, LYL1, GATA4, FOXF2, ISL1, HNF4G, KLF17, TSHZ2, AR, RFX3, IRX2, MGMT, MLLT3, GLI1, HOXC8, TWIST1, ZNF831, HOXB5, TBX1, DLX4, PAX2, GATA6, FOXQ1, ZFP57, HOXD11, TCF7L1, BMP2, BCL11A, HOXA3, SATB1, GATA2, ZDHHC19, TBX2, AKNA, MET, SP5, BCL11B, GSC, NR1I3, PITX3, FOXC2, NPAS4, HNF4A, MSGN1, ZNF518B, EBF1, NR1H4, BNC2, HOXB2, PAX5, MEF2C, HOXB8, ZNF705A, EMX2, GLI3, CSDC2, HEY2, CEBPE, TCF7, RNASE2, SIX4, HOXD13, HESX1, MKX, GATA5, SIX2, IRX1, PROP1, SNAI3, ESRRB, SPI1, EN1, STAT4, IRF8, ONECUT2, SOX15, MITF, EMX1, MAFA, CREB3L3, SCML4, MEOX2, PRDM8, IKZF3, DMBX1, NR2F1, SIX3, RARB, ZNF565, HOXA1, TSHZ1, SNAI2, DACH1, ZNF671, SOX9, RAPGEF3, MSX2, IRX3, ZEB2, CDX1, GFI1, ZBTB12, WNT8B, HOXA4, MSX1, FOXD2, MYF5, ETV1, LHX8, BNC1, SALL1, TCF4, TP63, HOXC11, HLX, DMRT2, ASCL3, HOXA10, BATF, TCF21, MSC, IRX5, LMX1B, SP7, PROX1, ZNF280A, HOXB4, HOXA11, ALX4, TBX20, ZNF366, RFX2, ONECUT1, TBX19, DUXA, MEIS3, ZNF365, MYCN, SOX18, EOMES, SNAI1, PRDM9, POU2F2, DLX1, HOXA13, AFF3, H1-6, RAG1, ETV3L, SMAD9, PRDM1, ZNF311, MEIS2, FOXP2, MNX1, BATF3, HNF1A, ZBTB46, PITX2, GATA3, FOXL1, ZBTB7C, PLAGL1, ID4, ZNF114, TBX5, OSR2, TCF23, FMNL2, SIM2, ZNF385A, HOXA2, PLAG1, NPAS1, ZNF521, LHX1, PRRX1, TGIF2LX, HOXA9, KLF15, ZNF503, BARX2, FOXS1, PLXNC1, HOXB7, WT1, GLIS3, DLX2, PRRX2, SUZ12, HOXC9, EGR3, HOXC6, PLXNA2, HOXC10, GLIS1, CREB5, TBX15, VDR, HOXB6, HOXB1, PGR, FLI1, PBX4, CRX, IKZF4, YY2, TOX, SOX17, HIVEP3, ZFPM2, ZNF583, TCF15, OTX2, FBN1, MEF2B, PPARG, DMRTA1, SPIB, FOXF1, HOXD4

Column: 13287_2025_4696_MOESM5_ESM.xls-Fig3_TFORA-DPG05_Adverse_Upregulation
Genes (296): SEMA7A, SPINK13, NDRG4, FOXN4, BUB1B, CCNB2, KRT7, KCNJ5, STMN1, ALDH1A3, LRRN4, TMSB15B, HOXA1, ESAM, MLLT11, MDK, FBLN2, CDC20, APLP1, GIPR, NPPB, WFDC10B, SPDEF, NTS, VWA5B2, CREB5, FOXM1, TESC, PTTG1, TM4SF1, TNFSF9, NID2, CBX2, DDIT4L, UPK1B, RASSF9, CST4, DPPA3, ROBO1, HCN4, SAMD14, LRRIQ1, TROAP, KIF20A, MATN3, RAB7B, PLPP2, ZNF883, BATF3, CHRNA1, TRIM59, HOXA2, CCNB1, CRMP1, LOXL2, ABCC1, CRISPLD2, MMP10, PAEP, PIMREG, NCAPG, PLEKHO1, ATG9B, SKA1, NUF2, MGAM, TBX1, MCTP1, CDH10, SERPINB2, PTPRN, SAPCD2, IL1RAPL1, IGDCC3, NKX2-5, KIF23, FABP5, KIF18B, ANLN, COL1A2, SLC34A2, PLK1, PLPPR3, CNN1, CDK1, LRRK1, GTSE1, ADAMTS1, ZIC2, CXCL5, HOXA5, LIN28B, NLGN1, STRA6, KRT80, CENPF, MDC1, CYGB, TLL1, GPR87, ACOXL, STMN2, B4GALNT1, IGFL2, EHF, KCNJ6, SPTSSB, TPX2, TOP2A, TINAGL1, LIMK2, ZNF300, UBASH3B, CDH12, S100A3, TNC, ACSL4, TMPRSS11E, NES, LHFPL6, ZNF853, CENPE, CEP55, LINGO1, PTAFR, SINHCAF, GPR3, PTCHD4, ADAMTS12, TMEM132A, SMARCD3, KIFC1, KIAA1549L, CCDC80, SLC4A11, KIF15, TEAD2, LHX8, RND1, FOXJ1, SYN3, HOXC9, SYDE1, STYK1, COL4A6, KIF2C, ASB2, CT83, DBN1, KCNH8, MKI67, PRSS1, WNT6, STC2, ABHD12B, PPP1R18, SLITRK4, EFNA5, RUMY3, FZD2, NKAIN1, LIMD2, HOXA4, UBE2C, AKR1B1, PDLIM7, PDGFRA, KCNQ3, MEIS3, SNN, PIF1, DCAF12L1, DIRAS1, MYL7, IRX5, CXCL8, SRY, C4B, FZD9, RNF183, HHLA1, APBA2, KRTAP2-3, LYZ, FAM171A2, ATP2C2, PLA2G7, TGFB2, BCAT1, FOXQ1, PRR11, BICC1, MYO18B, PTHLH, SBK1, CCNF, GJA3, ARMC3, SH3BP1, PRSS2, STK32B, ADAMTS9, SCARA3, GABBR1, DUSP4, SLC38A1, IGFBPL1, ZNF695, SLC6A14, SCN3A, SLC16A9, GPC2, KRT23, CCDC33, CTHRC1, AURKB, CLDN18, MAGEL2, NRXN3, MEX3A, EFNB3, FCRLA, SOX17, FOSL1, CST1, MNX1, AEBP1, ISL2, ZDHHC22, TP53I11, KCNH7, CEMIP, FSCN1, BMPR1B, KIF4A, OSR1, ASPM, ARHGEF3, CRLF2, RGS20, JCAD, TICRR, ANXA8L1, RGS10, PCDHA2, UCHL1, SPINK1, RASAL1, PKMYT1, DSCAM, AMBN, KREMEN2, DLGAP5, TNS4, SELENOM, TSPAN11, ZCCHC12, CPZ, CRLF1, MN1, GAL, DIAPH3, CDH6, FBXL7, CABYR, PLAU, GDF15, TPM2, TMEM108, NAP1L3, SPC25, SNCAIP, CALB1, SCEL, SALL2, TMEM255A, ORAI2, C1QTNF1, NMU, BATF, HOXA3, MGAT5B, PDGFRL, PAPPA, NCAPH, ARHGEF25, VGLL1, BNC1, CTXN1, GLIPR1, E2F7, CST2, NRG3, SERPINE1, TUBA1A, TMEM35A

Column: 13287_2025_4696_MOESM5_ESM.xls-Fig3_TFORA-Unnamed_66
Genes (605): NANOG, FOXO1, H1-2, GATA3, BMP2, LHX6, ZFHX4, TFAP4, ZNF165, ZNF286A, ZNF589, NOTO, INSM2, SOHLH1, CTCF, DLX3, ZFP57, HOXD10, TOE1, MSX2, TBX20, SNAI2, SIX5, PLAGL1, OSR1, HMGB3, HES2, WT1, RHOXF1, CENPT, HOXC5, HOXA4, TCFL5, FOXL2, POU3F4, PRDM6, BMAL2, HMX3, LBX2, DLX6, LHX2, ZBTB46, SIX4, PRB3, MYT1, TUB, FAM170A, PCSK6, NEUROD4, TBX10, GATA6, DLX5, EMX1, WNT8B, MIXL1, ZNF618, YY2, SOX18, SLC22A4, TFDP3, TCF23, SOX15, PLXNB3, FOXE1, TSHZ2, MEF2B, SALL2, LHX1, POU4F3, FOXA2, HES3, TLX2, ZNF684, ASCL3, PRDM9, FLI1, SOX1, HOXB6, MESP2, FOXF1, MSGN1, PKNOX2, SOX11, GSX2, KMT2A, ZMAT4, RAG1, DEK, RHOXF2B, VDR, DMRTA2, FOXD2, ZNF365, BARX1, FOXH1, HMGB2, PATZ1, IRX1, SP6, FAM171B, ZNF775, HEY1, CDX4, DPF1, HMGB1, ZFP41, PITX2, SOX7, RORC, NEUROG1, ZNF280B, HOXA1, ZBTB7C, UNCX, ZNF257, GLIS2, SP8, PRR3, DEPDC1, IRX6, ZNF280A, EMX2, HOXD12, ZNF804A, HOXD3, FOXN4, TGIF2, KNTC1, HIC2, NR2E3, ALX3, ZNF100, ZBED3, HOXD1, OLIG3, TFDP1, TBX15, TBX1, TBX18, H1-6, ZNF367, ADAMTS19, ZSCAN23, HOXA2, SALL1, ZNF143, HOXB13, PHOX2B, MESP1, NRK, E2F3, MBD4, GSC2, ZC3H8, ZNF761, MSC, ZNF90, SOX3, LEF1, ESRRB, FBN1, TCF15, NOBOX, ZNF556, OLIG1, ZNF789, LHX5, ZEB1, NSD2, TOX2, OVOL1, ZNF821, HOXB3, PDX1, PBX3, BNC2, FOXS1, MYBL1, SIX3, HOXA3, HOXB8, ZDHHC11, ZNF532, HMGA2, HNF4A, ZNF749, HMGA1, GLI3, ZNF107, LBX1, MSX1, TP73, ZNF232, RAD51, HMX2, SOX12, CREB3L1, HMX1, WDHD1, ZNF711, DMRTA1, LARP6, VSX1, FOXM1, ESRRA, POLE3, TCF7L1, H1-8, PCGF6, H1-3, TBX5, RBM20, GLIS1, PRDM5, ZNF207, HP1BP3, SNAI1, TIGD3, MEOX1, DMRTC2, ATF6, ID3, HOXA10, PAX8, PLEK2, IRX2, HNF4G, TP53, MAEL, OTP, ZNF551, ZBED2, TBX2, TBXT, ZNF667, DEPDC7, SRF, FIGLA, HOXC4, ZNF473, PRRX1, ZNF157, ZBTB32, HOXD11, CARHSP1, ID1, ZNF608, ZIC3, ZSCAN18, OVOL2, E2F4, NFE2L3, HOXC6, HOXD9, YEATS2, ZIC5, NPAS2, DLX2, PITX1, VAX2, DMC1, PAX9, LHX9, POU5F1, NR5A2, GABPB1, IRX4, TBX3, ZNF311, TLX3, BCL6B, OTX1, CSDC2, SUZ12, TP63, LIN28B, NPAS1, PLEKHA4, HES7, FOXB1, HES1, CTCFL, FOXJ1, CBX2, MYC, EZH2, POU3F3, KIAA1549, ZBTB12, PAX3, OTX2, TRIT1, ETV5, ZNF239, KLF17, ATF6B, ZNF334, TBX22, PKHD1, PPARG, SOX2, ZNF124, BCL6, TERF2IP, ZFP82, DZIP1L, TAL1, SIX2, ZSCAN10, H1-4, ZFPM2, ZNF71, EBF4, MEIS3, ZNF750, ZNF273, HOXB1, TWIST1, POU3F2, MYB, DMRT3, ETV3L, GTF2I, MAFA, DBX1, ZNF92, ZNF695, GLIS3, ONECUT2, DLX4, PAX6, ZNF35, EGR4, DMRT2, SIX1, ZIC4, ADNP2, EN1, SP7, CASP8AP2, ALX4, FOS, ZNF488, PRDM12, ZNF738, TGIF2LY, ISL2, TERF1, ESX1, MKRN3, SALL4, DLX1, BARX2, TF, FOXI1, SMARCA1, RUNX2, FOXE3, MYBL2, NPAS4, EVX2, SOX21, PRDM7, HES5, SHOX, MET, ELF5, LHX8, FOXA1, PRRX2, SIX6, TLX1, HNF1B, HOXB7, GSX1, THAP10, TGIF1, HOXC12, ARNT2, HOXD8, HOXC11, NR2F2, MST1R, PROP1, GBX1, SATB2, ZNF697, ZNF521, LHX3, MEOX2, HEYL, PLXND1, FGD1, POU1F1, ZIM2, RGS11, NR2F1, DEPDC4, ZNF519, DMBX1, ZNF132, TAL2, ZNF395, TEAD4, HOXA9, ZNF503, ZNF703, RFX6, ZC3H13, FOXD4, FOSB, ZNF22, YEATS4, HOXB2, POU2F3, POU4F2, DZIP1, PAWR, ZNF582, ZFP92, RELL2, YBX2, SOX10, H1-1, SPDEF, NR2F6, POU4F1, E2F8, PRMT3, TCF19, EGR3, TFAP2B, FOXL1, ZNF536, HOXC9, H1-10, IRX3, GTF2H2, TFAP2E, FOXC2, ZNF670, PAX4, DEPDC1B, E2F5, ZNF280C, TCF24, NHLH1, SLC39A10, PITX3, MKX, ALX1, ESR1, ZNF85, HOXB5, ZNF121, ZNF25, ZNF474, HOXC10, GATA5, ATOH8, MYCN, CREB1, HOXC13, HOXA7, ZNF184, PIN1, TCF21, FOXA3, TBX4, HEY2, STAT6, HOXA6, TFAP2C, GRHL2, ZNF620, FOXQ1, ZNF114, HAND2, DUX4, INSM1, HOXA5, CREB3L4, HSF5, ZNF138, TFAP2A, ZSCAN4, CREB5, MBNL3, KLF5, TSHZ3, PRDM13, ZFY, ZNF530, NFATC4, EN2, ZNF229, ZNF649, EBF1, E2F7, TEAD3, SIM2, ZNF215, CDX1, ZIK1, GRHL3, TEAD2, ZNF681, HAND1, TGIF2LX, ZFR2, IRF8, DACH2, LMX1B, VENTX, HOXA11, MNX1, ZIC2, ZNF578, DMRTB1, ZIC1, EHF, GSC, H1-5, EGR2, FOXC1, RCOR2, OSR2, PRDM8, SMAD9, ZFP42, ZNF385C, ZNF662, PKHD1L1, FOXD3, E2F1, SOX30, NHLH2, FOXF2, HOXA13, RFX4, BNC1, SOX9, NFKB1, ZNF485, GLI1, SOX8, OTOP3, FOSL1, ZNF511, CDX2, ETV2, E2F2, ARX, POU3F1, HOXC8, ZNF660, FEV, GCM2, HOXD4, PLXNA3, HOXD13, LMX1A, JDP2, ZNF572, FOXD4L1, SSRP1, PRDM16, STAT3, GCM1, PPP1R13L, RBPJL, GBX2, PRB4, IRX5, ID4, PHOX2A, ADAMTS17, ZNF93, ZNF648, MXD3, ZNF560, HES6, GLI2, SHOX2, FOXN1, PPP2R3B, ZNF300, ZNF423, PAX2, EBF3, HIC1, ZNF714, ZNF296, SMAD6, SOHLH2, EVX1, ASCL2, HOXB9, ETV4, SCRT2, HOXB4, SOX4, BARHL1, ZNF595, SP5

Column: 13287_2025_4696_MOESM5_ESM.xls-Fig3_TFORA-DPG06_Constant_High
Genes (1713): PCED1B, CEACAM19, PFN2, COL12A1, RAB11FIP1, IL12A, VGF, ENO2, SLITRK2, PDE3A, CHST9, OVOL2, MFSD6, MB21D2, EPHA8, CLSTN2, ALPP, TSPAN7, HOXC5, CDK18, CCDC141, EMB, PPP1R10, TMEM51, SLC26A9, CDCA3, KLK6, DPPA4, ARMCX1, CAPN9, SLCO4C1, ESRP1, ZNF677, SLC35F2, CIB2, PODXL2, FAM3B, LCNL1, ENOX1, PCDHA12, RAB3B, FAM174B, TRNP1, ARFGEF3, HDAC7, LZTS2, EME2, TSPAN3, ZNF454, SERPINE2, MAP1A, CD164L2, OR2I1, SLC7A1, SGCB, DUSP5, EPB41L2, ADORA2A, GABBR1, MUC19, ANOS1, SNAI3, SLC3A2, CNFN, BSPRY, FHDC1, PLEKHS1, MAPK13, DGKI, NEXN, NRGN, PEG10, WSB1, HES4, KDM5B, SLC27A6, HBEGF, CAVIN3, SOX11, TMEM130, SMIM10L2B, PCDH7, VCAN, CD109, KLK8, DDIAS, NPNT, ATP1B3, SDK2, QPCT, IGF2BP3, GALNT6, ACHE, TNIP3, DUSP15, SLC6A6, KDF1, PRDM16, DLX4, PHF24, GSTM3, NPIPB5, EDNRA, CKAP4, RARG, IFI27L2, SFN, UGT2B11, ZNF827, AGPAT4, P2RY6, EHD4, HS3ST4, BEX1, EHD1, HSPA12A, AMH, PRTG, HK1, RARB, AK5, PDP1, CORO1C, SLC29A2, GDF9, GUCY2D, TMSB10, SLC6A19, LGI2, IKBKE, UNC93A, UGCG, TAF4B, SLC6A8, CLCN2, EDN1, ADGRF1, IL18, CXCL17, FSCN2, PIGZ, ENPP5, CELF4, ADGRG5, COL2A1, INTS6L, CAV1, SGCE, TSPAN2, PSEN1, HAGHL, SOS1, ETV5, NEU1, MIER2, DOK4, TCN1, MAP3K6, RAP1GAP2, ZNF229, CLDN4, AGR2, CYP26A1, SLC2A6, APH1B, ASNS, PITX1, KCNK6, LINGO2, FA2H, DLAT, PLCD3, RPS6KA6, IGF2BP2, GPD1L, WNT4, PTPRA, CASTOR2, GALNT7, BCL2L14, CARMIL1, MAGED4, KCNE5, MAP1B, PLA2G4A, CLIP2, ATP10B, ZNF532, ERLN, RUSC1, SLC9D1, FAM181B, CD44, LUZP1, LRRC4B, PIGS, KRABD3, SCAMP5, CAPN14, APOA4, AP1S3, B4GALNT3, NEDD4L, XXYLT1, ADD3, TNFRSF10C, MOB3B, CTF1, OLFML3, THBD, PRSS23, FCRLB, HUNK, GPRIN2, MID1, SRGAP1, HTR3A, SYCP2L, IQUB, PLA2R1, ATF6B, SERPINB9, IL1A, RBM46, ARF3, ADAMTS7, ZBTB22, ZNF761, PSAPL1, ZNF525, TUFT1, SLC16A5, ARHGEF17, CAVIN1, NFE2, SCUBE2, NR6A1, CALHM5, DUSP26, MYBL2, AFAP1, CHST8, TIMP3, GGT1, STMN3, TREX2, TC2N, IGF2BP1, MST1R, INHA, SPHK1, MICALL1, LXN, ZNF728, ZG16B, FILIP1L, TUSC3, SLC25A36, ABCA12, CARD11, PSG4, TMEM106A, PCDHA11, MSI1, PRSS12, PRSS35, RAMP1, RAB6B, REEP4, CERS1, OSBPL10, ANXA2, CD63, CA6, SOX4, ARHGEF18, DNER, ZNF880, KIF1A, ACTN2, MFNG, MACC1, B4GALT1, SPINT1, PKDCC, OCLN, PLCB3, TVP23C, MMP14, PLAG1, ORC6, SYT1, UBD, RPL10L, ERV3-1, FZD7, ST6GALNAC1, EFEMP2, GABRQ, RALB, CACNG4, PFKM, ZSWIM4, FRAS1, EDA, APBB1, NPDC1, DEPDC1B, CREB3L1, HCAR3, MGAM, STOX1, MARVELD3, PCDHA5, ZIC5, TRIM3, BMP7, PAK5, PROCR, ANKRD33, SLC75A1, TGFB1, COL5A2, TMEM41A, HDAC9, SMOX, PPEF1, IL17D, HSPB8, SNCA, MUC1, GSTP1, ADAMTSL5, IGFBP6, AP1M2, GPRC5B, THBS4, TMEM132C, VAT1, USP54, CLDN6, HK2, CBARP, LDLRAD1, SLC39A10, GNB3, GRIN3B, MYL4, SLC6A17, REC8, SLC16A3, DRAM1, CPAP, WDR46, BCL11A, GCNT4, TMC7, ZNF714, PLCE1, LTK, DACT2, HEG1, LIMA1, NBL1, LMCD1, ARID3B, AMIGO2, DAB2, ZNF486, DNAJC6, SLC22A17, CHI3L2, FOSL2, AMPD3, CCNA1, MYO1D, HS3ST2, TRIP10, UNC119B, GNA11, AMER3, ERC2, STX1A, NDRG1, PNMA8A, SRRM4, SNX30, ITGB4, TRIM32, CCND2, PCDHA7, SLC29A4, RNASE1, TYRO3, CDC42EP3, LPCAT4, UPK1A, CPE, CKMT1A, TIAM2, TMEM87B, TMEM217, SCN7A, AIF1L, UNC13C, STAR, PLEKHG6, RPS18, SPECC1, UCP1, KRT6A, GRIN2D, ATP1A1, TNXB, POPDC3, CHD3, PBX2, MARK1, RASSF10, TUBA1B, TEX15, DLG3, KCNV1, TFF3, PRKX, FGF1, LRAT, LOXL1, DSG2, BUB1, ZNF286A, RNF135, TMEM163, GPSM1, PACS1, CNKSR1, SERPINI1, STIL, GALNT16, FERMT1, EPB41L3, SPAG4, S100A10, DCHS2, P4HA2, VIL1, ADRA1D, SCRN1, FCHSD1, SCN5A, RIMS1, TBKBP1, NEFH, CAPN8, SCX, CMTM7, MMP11, PABPC4L, AGPAT1, DOCK3, LAYN, TRERF1, IQGAP1, PFKFB4, PAQR8, WNT9A, KRT8, ADGRD1, DDR1, ASPH, TMEM98, MARCKS, CCDC181, CD3D, GALNT13, NPEPPS, KPNA2, BNIP3L, SLC7A11, ZNF430, EFEMP1, GALNT5, ALOXE3, BLACAT1, MTMR8, ZNF560, FBXO41, GLI3, CHML, PAMR1, SNAI1, ENTPD3, ZNF578, GP2, PAFAH1B3, RALGPS1, GPC4, GAB2, EPHX4, LAMB1, NTSR1, COL4A5, RHOC, GPX8, PDE4C, RENBP, RASL12, JOSD1, FOXE1, SACK1B, GNPDA1, SPATA17, ADCY5, LDHB, PDGFD, FREM1, TNFRSF25, BEGAIN, HACD1, S100A11, GPR157, BEX2, MNMIP1, TMEM74B, PCDHB8, RFLNA, CLCNKB, SFI1, CCDC85A, PRICKLE2, HJURP, FBN1, OTUB2, GULP1, NYNRIN, NAALAD2, CRB2, PAPLN, CASKIN1, MMP2, MYADM, PCLO, SULT1C4, TMEM198, SV2A, SLC25A24, S100A6, SCNN1A, ADAM9, FAM217B, NETO2, ZFP42, CTSE, HIF3A, FGF11, VIPR2, TMEM63C, NPAS1, ZNF415, S100A2, ST14, TFPI2, EGFLAM, CELSR3, EPPK1, NTN4, SLC45A4, KRT18, MDFI, MCOLN3, SORT1, MC1R, CHST3, DGKK, SOCS3, BEND6, SPINT2, STX3, ZNF738, OBSCN, AUNIP, TMEM200A, KIRREL2, WIPF3, DNAJC18, GRIK4, AGRN, CCR6, ITGA6, CA13, ROBO2, ZSCAN1, ATP13A2, IGDCC4, NFATC4, IL23A, FUT2, CAPN13, ZNF320, SRRM3, PWP2, KIF3C, DCAF12L2, PEG3, RCOR2, DYRK2, PNMA8B, HPSE, DSE, CRISPLD1, ZNF223, GCNT2, LAMA2, MELK, VWA7, ALDOA, CERS5, DUOXA1, NOVA1, ANKRD33B, CPXM1, CRABP2, TMC5, CYB561D1, RAB25, CSGALNACT1, SUCO, CYP1B1, TIMP2, EDIL3, NANOS1, IQSEC2, ZNF431, GLIS2, RIMKLB, CIP2A, ZNF711, CAPG, SLIT2, GRK3, RAB11FIP4, PTPRE, SP8, TMEM125, BEND5, MYEF2, MECOM, PRICKLE1, ROR2, ATP9A, FLRT3, LRTM2, LRRN1, SLCO1A2, FGD6, SYT2, GRIN2C, CCNG2, NPC2, TRIM29, DUSP9, SNCB, NPTN, MANBA, LHFPL2, EPHA10, TUBA1C, THSD7B, HEYL, TRIM6, ARL10, ATP6V0D2, RSPH9, CCNJ, CLMP, LAMA1, PGC, TRIML2, CASK, OSBPL3, PTGS2, FAR2, SLC44A2, CTSA, ZNF518B, NRCAM, SEMA4F, RAB34, TMC6, CPNE9, KITLG, WNK2, PHF19, GRIN2A, CACNA1E, SH3BGRL3, DGKA, ZNF154, AACS, ZNF860, B3GNT5, PNP, EDA2R, SRPX, PGM2L1, MAPK7, CMTM4, GRIP1, LHX6, ANKRD52, CTNND2, BMF, DISC1, SLC46A1, VGLL3, DDN, LCMT1, SNX8, RING1, TAGLN, TRPC1, ECEL1, CCNE1, SPRR1B, F3, TNFRSF19, EPHB3, ABR, ANXA8, NBEAL2, MPZL3, LETM2, NMB, KIF5A, DEFB1, ALDH18A1, N4BP3, TENM3, PLAGL1, ASB12, IGSF1, SOHLH2, TNFRSF11B, SPAG17, SYT14, COCH, KIRREL1, F11R, NCEH1, MARCKSL1, AFAP1L2, PKP3, IRX2, PPT2, TUBB3, AZIN2, VASH2, HID1, CDKL2, CNNM1, PLXNA3, DPY19L2, HAVCR1, ELF4, RAB42, OLAH, DUSP18, KSR1, ILDR1, ITM2C, ARSI, JAML, CCDC88C, FBXL2, PDE10A, STXBP6, KCNC4, SERPINB7, TGFB1I1, PCDHA3, IGF1R, LIN28A, MTFR2, KLK13, PVR, NKPD1, HILPDA, SYCP2, SLC9A1, RBMS2, MYO10, FMOD, ERO1A, NEFM, TRIM71, FADS1, LIPH, COX19, KCNMB4, CLIC6, DAPK3, TGFB3, ADGRL3, MTHFD1L, GGN, SACK1F, FXYD5, RIPOR2, NCK2, GABRB1, PROM1, LPAR2, INAVA, COL5A1, ZNF468, ARHGAP39, TNNI2, SLC7A6, CPNE4, RIT1, ZNF552, NKAIN4, P3H3, DUOXA2, SPOCD1, TMEM178B, EFNB1, MLF1, ARG2, CATSPERG, LRRTM4, ARHGAP44, TPM4, PNMA2, CDH16, NANOGP8, LGALSL, VLDLR, CEP126, VANGL2, CYBA, UCN2, GPRC5A, MAP1LC3B2, GPR156, MYH4, GFPT2, DNAH7, CERCAM, EPHX3, TMEM72, CYP19A1, SLC22A14, PPM1H, PPP2R3A, DLL4, ALX1, MICA, B3GALNT1, ITM2A, FJX1, RELL1, HCN2, RXRB, GAREM2, SERPINH1, LCP1, G6PD, FHOD1, VCL, AFAP1L1, SLC7A5, SYN2, ABCA7, KIAA1549, PPP1R13L, KCNJ16, SYTL1, ST6GALNAC2, MICAL1, TMPRSS4, ISYNA1, HSPG2, SPATS2, ZNF681, ARHGEF10, FLNC, NOSTRIN, HIF1A, PLEKHB2, SLC39A6, BRSK1, ZNF280B, PLCG1, GCNT3, P2RX4, ARID3A, CCRL2, SOWAHA, CSRNP2, TNFSF4, EGLN3, NPC1, TRAM2, ALPK3, PMP22, DKK1, DLGAP3, CDS1, RNF144A, INA, ARHGAP8, LAMC1, PFKP, ZNF528, RIN1, RAB3D, CORO2B, TTYH3, DPPA2, MTMR11, TRO, TREM1, NRSN2, PITPNM1, VWCE, ZNF462, ZNF208, CADM2, RIMKLA, TCEAL9, IL22RA1, PDGFB, MBOAT7, NDN, ZNF98, ETV4, IMPDH1, SDK1, ADGRF4, BIK, KRT15, PCSK5, ABCC1, RPP25, SDR16C5, RASSF6, B3GNT4, CLIC1, NLRP2, ZNF124, SNPH, CDX2, RNFT2, CCSER1, CCR3, TFCP2L1, CDH1, PCP4, SLC44A5, CDK5R2, SSBP2, PRSS22, CDHR1, CYTH2, GRK5, BTG3, PRAG1, LMBR1L, PXN, ALDH3B1, COL21A1, BCL2L15, ELOVL4, SINHCAF, RPRM, CFAP65, AP1G2, TUBB6, LRCH2, GDF11, CADM3, GYS1, LLGL1, NPR1, FXYD2, TMEM229B, GALNT12, COL25A1, TDG, LRTM1, FMNL2, GAL3ST1, PTTG1IP, SYNGAP1, FBLL1, INPP5J, PCDHA4, MMD, DAGLA, ZNF83, CORO7, SLC10A3, EDARADD, CDCA2, ZNF28, SACK1C, ERP27, FAM43A, SLC9A2, SH3RF3, GPR161, OTULINL, BNC2, EPHB2, CNTNAP1, HFE, DLK2, DPP10, SACK1E, ITGA3, DPYSL2, PCDHA10, COL4A4, PYGB, SLC35E4, SEZ6L2, KHDRBS2, TTC39A, SPDL1, PTPRM, SFMBT2, CPA2, PCGF2, KIF3A, PITX2, SPEG, PAPSS1, IQGAP3, KCTD16, ODAM, PODXL, INPP5F, SPOCK1, GRHL2, KIF5C, CHRM3, HMGA1, KEL, RHOBTB2, BOC, ZNF607, SULT1A4, ABCA3, NNAT, ITPR3, CDC42EP2, APC2, HYDIN, TES, ARL14, RIPK2, EFNB2, FHL3, PPP1R9A, SYP, PCDHB3, PHLDA3, ZNF280A, TCN2, B4GALT4, LRP8, NOTCH3, PLCH1, ABCC4, IFNGR2, IKBIP, PTPRU, PCDHB5, CCDC8, GDPD3, PLEKHG2, TGIF2, RELL2, NEK2, CCDC112, ABCF1, PAQR6, SCN3B, GPR63, LRRC4, NCS1, BMP8A, COL22A1, ZMAT4, KCNQ2, LSAMP, PAM, GPRIN1, PHLDB1, SRI, TUB, MAP7D2, MMP12, IGSF11, LAMA3, ZNF391, OLFM4, ZNF257, OTOGL, PARPBP, NRK, GPC3, WNT7A, ZNF626, SLC26A6, ARHGEF16, EPB41L1, KCNF1, BCAS1, ZNF160, RAB11FIP5, KLHDC8A, CCNI2, LRFN1, ECT2, GOLM1, TAX1BP3, PCYT1B, PSG1, ADAM23, GJB7, RRAD, GPD2, TEAD4, UNC79, ANXA1, MEF2C, GSN, CYP2W1, SYT8, PCNX2, TSPAN15, MAP3K9, PLCXD1, NLGN3, PKIB, RAVER2, ASAP2, BASP1, KDELR3, SGIP1, SLCO2A1, CACNA2D3, DENND3, RACGAP1, NQO1, TMED3, CDCP1, FBLIM1, ZC3HAV1L, APELA, PLA2G4F, SORCS3, MOXD1, ZNF71, MYO9A, PLA2G10, PKM, UNC13A, TNNT1, FAM131B, SLC2A1, TAPBP, LPGAT1, OLFML2A, PDZD2, ASRGL1, TFF2, TANC2, RIPK3, GALC, JPT1, S100A14, RHOV, RALYL, NPTXR, FOLR1, ZNF701, LGI3, RALGDS, DCHS1, SLC17A5, MPP2, MAPRE1, BCAN, TRIM39, DRP2, PLCXD3, BICD1, GXYLT2, RYR2, WTIP, FADS2, PLOD2, POFUT4, ESRRG, NFKBIL1, EPCAM, EFS, COL17A1, PDGFA, UBE2Q2, ST8SIA2, UXS1, PRKCD, PMAIP1, LRP10, SFRP1, ZNF93, ZC2HC1A, FAM219A, ESPL1, SPINK5, PALM, ZNF233, PRSS1, PPFIA4, TMEM184B, HLA-E, SCN4B, TUBB2B, RASGRF1, TTN, ARHGEF35, TENM4, ARNT2, GRPR, MINAR1, CPVL, GSTT2B, CYP1A1, PLEKHN1, EPS8L3, LRRC37A, LDOC1, TMEM185A, SLC35F3, TMEM243, FHL2, ARHGAP6, CLSTN1, TCTN2, RBM11, MXRA8, RHOF, GALNT3, CLCF1, FANK1, P3H4, NREP, RHPN2, KLF5, RGS17, EHD3, LRP4, TPBGL, SH3YL1, DXO, GPR37L1, ITGB8, FLNB, BRINP2, ANXA3, RBM20, PLIN3, ATP8B2, FIGNL2, NEFL, TRIM31, FSTL1, BMP2, PRKCE, ACTG1, TUBB4A, MXD1, HOXC4, PNLIPRP2, REEP2, HTR1E, ZNF117, SLC2A3, UAP1L1, COL4A1, CTTNBP2NL, PECAM1, SH3PXD2B, CD24, COL1A1, DISP3, PCSK1N, MAP7D1, LPCAT1, PLBD2, RCAN3, CALU, COL4A3, FLRT2, FUT4, SMTN, FAM3C, SCGN, MMP24, DRC11, BRSK2, CHST10, NT5DC2, INPP4B, GRAMD2A, GNGT1, ZBTB46, CGB7, ZNF85, MYL9, ZIK1, MTMR2, TNFRSF12A, GSDME, SH2D5, DSC2, RHBDF1, MAGED4B, DMKN, TMPRSS13, CDR2L, CDH3, KLHL35, SCARF2, B4GALNT4, LBH, ITPKA, ZNF488, DUSP8, DPF1, IGSF3, UACA, FGF2, ZNF816, TRIM46, SPARC, FLNA, LMTK3, PRAME, VANGL1, CCDC78, TMEM191C, ZNF239, CMTM3, PSPH, EPS8L1, DDX39B, COL4A2, PCDHA6, NLRP7, MED12L, GLA, WNK4, LIF, FKBP10, LIFR, ANGPT1, BICDL2, DCDC2, EEF1A2, NACAD, SPATC1L, ZFP57, SLC43A2, MKRN2OS, PLEKHB1, VWDE, FABP3, LEF1, NTF4, KAZALD1, HAPLN3, TMEM121B, A4GALT, SH2D3A, SYT13, SRPX2, F2R, TNFSF15, FOXH1, MFGE8, MMP7, MFAP2, ZNF66, DKK3, LUM, ADAM28, ZNF737, ELOVL7, PLD5, OLR1, IL4I1, DCLK2, DLG5, PTP4A3, SDCBP2, ACLY, KLC2, LDLRAD3, PAG1, MYOF, PELI2, GAL3ST4, QSOX1, HOMER3, MDGA2, ATL1, APOBEC3B, TACC2, ZNF114, ARL4C, PPP2R2C, SLC1A5, ZNF610, UBAP2, PDX1, LRRC1, EVA1B, L1CAM, FAR1, CBLN2, ADAMTS6, PPP1R3D, LTC4S, ZNF100, TMEM165, HS3ST1, PLXNC1, FGFR1, KLC3, OTX2, SUSD1, ARMCX2, KHNYN, AP2A2, ADAP1, NTNG1, CDC20B, KRAS, TFF1, CDKN2B, XPR1, RAB9B, KRT19, ASIC1, CPAMD8, OXTR, EPHA2, EZR, RELT, PXDN, STX7, CACHD1, METTL9, PLAGL2, CCNJL, DACT1, BMP8B, ELOVL1, LENG1, GPR160, ADAMTS16, CCDC183, RIMS3, DYNC1I1, CDCA8, NEXMIF, COLEC12, BCL10, BMP4, ZNF90, ARTN, KCTD10, NFE2L3, MEGF6, HS6ST2, VASH1, HMGCLL1, CRIM1, MAP9, PLEKHH1, DUOX1, MXRA7, SALL4, DUOX2, RAD54L, ADRA2C, TMC4, SOX2, CDCA7, VPS52, GSTT2, PRKCG, COTL1, CACNB3, CDH11, PDLIM4, LDLRAD2, SGPP2, NHS, NBEA, TENT5B, LIMK1, ODC1, KCNIP4, HKDC1, TACSTD2, ITGA5, SYNGR3, ZNF43, ZNF135, TNFAIP8, PPP1R14A, SLC9A5, NSUN7, CCDC60, PTK7, ABHD11, PLA2G4D, RBP1, ARAP3, SLC4A3, ZNF660, GATA3, SPRR3, MAPK3, CXCL16, CSF3R, ZNF287, ITGB6, PLCB4, TFAP2A, PTGIS, IFITM10, KSR2, DNMT3B, SPRED3, VEPH1, CA12, ATP6V0A4, SBK3, BTNL8, ABHD17C, SNCG, CNNM4, JAG2, MTHFD2, BAIAP2L2, TRIM17, SMPDL3B, PCDH17, LYPD6B, ITGA2, CCL20, RNF24, ZNF813, PRDM5, ZNF730, WIPF1, SRSF12, PNMA1, ATP6AP1, RBFOX1, FLVCR1, MAFF, ADGRL1, RECK, ZNF165, DPYSL3, INKA2, RAB19, SOX8, SPRED1, ARRB1, EMP3, RAB27B, RUBCNL, BAK1, TSPAN18, ADORA2B, JAG1, ADAMTS14, B4GALT6, CDH24, BLVRA, B3GNT8, PDLIM3, PDE6B, RGL1, ADAMTSL1, CLCNKA, ANK3, ZBTB4, ESYT3, PAQR5, HIC2, MYO3A, NOL4L, ANKS1B, RASL11B, APLP2, CILP2, PCP4L1, ZNF385A, ARHGEF5, FSTL3, MPZL1, LTB, ARMC9, VIM, FGF17, SLC6A3, LRRC8A, NPFFR2, SFXN3, SPTAN1, PLAUR, GABRR3, RTKN2, DBNDD2, ZNF676, CCDC120, DQX1, ZNF506, BCORL1, SRC, CACNA2D1, ADGRB2, GCNT1, BDNF, CYP2S1, CHGB, CTBP2, PRSS16, YBX3, ZNF611, TNFRSF21, SLC37A1, MLLT3, CACNA1D, RASGEF1A, CERKL, AQP10, APOBEC3C, SYT3, CHRDL1, TRIP13, TRAM1L1, TMEFF1, ARHGAP18, P3H2, TBC1D26, ATP2B1, PTPN14, LPAR1, FRMD5, CNN2, SMIM22, STARD3NL, ANO4, AFP, MARVELD1, NEO1, ZNF215, LRFN4, MAD2L1, GPR27, AKAP12, PCDHB2, MTCL1, ISM2, CLDN7, DNAH10, ZNF14, ANKRD1, AURKA, SLC2A14, GAD1, PLEKHG5, LAPTM4B, CDC42BPG, FAM171B, HTRA3, GPR143, RPS6KA1, BCL2L2-PABPN1, DSC3, GAS7, CDH26, SLCO5A1, AREG, PLXNA1, RNF122, ZFP28, EPHA4, TPBG, FBLN1, BEX4, ROR1

Column: 13287_2025_4696_MOESM5_ESM.xls-Fig3_TFORA-Unnamed_79
Genes (748): ZNF506, TFAP2C, FOXO3, NR3C1, ATF6, ZFP92, ETS1, ZNF675, LHX4, FOXD2, FBN1, IRX2, TOX3, FOXN4, ZNF610, SLC39A10, ZFPM2, FOXA2, HNF4A, PBX4, DLX3, STAT6, ZNF423, SOX15, ZBTB7C, ZNF792, NR0B1, ZNF536, LARP6, ZNF124, DLX2, KLF4, ARID5B, PLXND1, FOXS1, ZSCAN18, RFX6, PLXNA4, ZNF827, SOX3, ZBED3, ZIC5, ZNF385A, MTF2, RGS6, MEIS3, TGIF2, MBNL3, MEIS1, YEATS2, FOXA3, BMAL1, MBNL2, ADAMTS19, NFIX, MKX, DPF3, PAWR, BMP2, SNAI1, CAMTA2, BARHL1, CREB1, DLX6, NFKB2, FAM171B, HOXA4, TRERF1, MSGN1, TP73, HAND1, KLF17, ZNF474, ZNF676, FOXH1, HIVEP3, MECP2, ZNF701, ZNF35, TEAD2, SOHLH1, ATF3, ZNF790, NPAS4, MIXL1, ZNF90, ID1, ZNF157, ZFP2, HSF4, SHOX2, NEUROG2, USF1, EPAS1, NFATC2, ZFP28, PLXNB1, ZNF577, ZFX, TF, MYB, DDIT3, ZNF804B, REST, ETS2, TSHZ1, VDR, NPAS1, ZNF608, TOX, ARID3A, EGR2, FOXD4L6, ZFP30, ZNF600, TWIST1, HOXC4, CREB5, ZNF132, TCF21, FMNL2, HMGA2, CARHSP1, HOXA1, IRX4, GATA6, FOXI1, ZBED2, ZNF518B, TBX20, HOPX, TCEAL8, NKX6-2, LGR4, RUNX1, HOXA10, TFE3, ZNF597, SLC22A4, SALL1, ZBTB46, ZNF841, THRB, TRIM3, PAX1, NANOG, ZNF582, ZNF572, EBF4, TBX5, ZNF329, PRDM6, ZNF699, PLXNA1, ETV2, NFKB1, ISL1, ZNF677, ZNF556, HOXB7, NR5A2, HIC1, SMAD1, ZNF618, RARG, ZNF468, EZH2, TUB, ZNF418, PLEK2, PRB4, KLF2, DUX4, ZNF761, ERG, FOXF1, DBX2, HOXB3, KLF12, IRX6, GLIS2, ZNF71, PRDM1, ZNF98, ZNF681, SMAD4, SOX13, HOXA11, ZNF667, ZNF439, FOXA1, ZNF772, ETV5, MYCN, GATA4, ZNF362, TFAP2A, ZSCAN5B, NEUROD2, TEAD4, ELK3, VENTX, PRDM14, HOXB4, TBX2, ZNF85, CBX2, JDP2, YBX2, EBF1, ZNF607, ESRRG, ZFP36L1, INF2, NR2C2, PPARG, SPDEF, ADARB1, HAND2, SIX3, HES1, GLI1, MEIS2, SOX10, RAPGEF4, HOXC6, ZFP82, POU2F3, SETBP1, SRF, FOXQ1, ZSCAN4, ZNF560, ZNF697, ZNF93, ZNF354C, HOXD13, FOXE1, SCRT2, KLF8, PGR, SIX5, DACH1, ZNF256, ZBTB47, ZNF497, ZNF471, SSH1, IRX5, HOXA9, SALL3, TFAP2B, SP6, ZNF717, MSC, ZNF99, TGIF1, EGR1, ZNF275, MSX2, RELL2, ZNF502, FOXD3, RORA, CDX1, RFX2, TCF7L1, KLF10, SMAD6, EHF, DNAJC1, FOXO1, HOXB8, RGS7, ZNF704, HOXB2, ZNF25, ZIK1, HOXD10, OSR2, ELF4, NPAS2, HOXA3, ESR1, ZNF254, EGR3, CUX2, ZNF70, MEF2C, FOXP3, TSC22D1, ZNF436, MEOX1, MNX1, ZFR2, ARID2, MECOM, ZEB1, ONECUT2, TCF15, ATOH7, ZIM2, ZFP57, GBX2, ZNF716, HMGA1, ZNF135, PLAG1, CREB3, RHOXF1, SOX7, SIX4, IRX1, ZNF165, HOXC8, ZNF429, FOXN1, ZNF215, CREB3L2, ARNT2, SETDB1, BCL6B, PKNOX2, TBXT, TIPARP, HOXB13, ELF3, STAT3, SOX4, ZFP36, WNT8B, GLI2, POU3F2, ZNF750, MITF, TBX1, MET, JUNB, ZNF229, PBX2, TCF4, LHX6, RAPGEF3, AFF3, SCRT1, NFATC4, TBX18, ZNF501, ZNF836, FOXC1, TBR1, ETV1, PROX1, ZNF589, ZNF532, DPF1, DACH2, NR4A2, SIX2, FOXL2, ZNF625, OTX2, SALL4, ZNF233, PITX2, MTA3, RARB, IKZF1, SOX2, EOMES, DEPDC7, ZNF385B, EMX2, ZNF648, ZKSCAN2, ZNF83, DEAF1, ZNF568, ZNF483, MEOX2, ZFP42, ZNF620, ZNF257, TP53, POU4F1, TOX2, GATA3, ZNF528, ZNF300, NFIB, GTF2I, ZNF682, ZNF578, IRF1, ZNF365, INSM1, ZNF28, ZNF660, ZSCAN23, ZNF496, LIN28B, FOXF2, SOX5, ZNF114, SP8, TP63, ZNF629, SOHLH2, PPP1R13L, GRM6, ZNF433, FOXO6, ZNF799, ZNF404, HOXC13, NRK, MEF2D, ONECUT3, PPARD, SOX8, TBX10, FBXO41, KMT2A, HOXA5, RGS11, ZNF30, ZNF207, PRDM8, TSHZ3, HNF4G, TAL2, ZNF521, ZNF679, KIAA1549, ZNF835, OLIG1, NEUROD1, HES3, ZNF649, NR4A1, MKRN3, IRX3, SATB2, SMAD3, BNC1, ZNF43, ADAR, SLC4A10, RUNX2, ZNF613, ID2, ZNF391, EMX1, SOX6, NFATC3, POU6F2, TEAD1, PITX1, HES5, PAX8, OLIG2, NFYB, RELB, SOX12, HIF3A, SSH3, ESX1, DMBX1, ZNF385C, ZFHX3, ZNF783, SIM2, SOX9, ZNF217, ZNF503, CAMTA1, ZNF280B, HOXB1, ALX1, ZNF415, PLXNA3, LMX1A, KDM2B, ZMAT4, ZNF221, DNMT1, PBX3, SMAD9, HLX, SMAD7, RARA, MYRF, POU5F1, ZNF470, ZBTB48, HOXC11, OVOL1, TBX15, LHX9, PLAGL2, ZNF177, DMRTA1, BARHL2, ZNF552, ZNF251, ZIC1, NFYA, ZNF616, ZNF219, AHR, THRA, MLLT3, ZNF280A, ATOH1, NEUROD6, MYT1L, ZNF718, AR, IRF6, FOSL2, NR3C2, DLX5, HOXC10, TERF2IP, HOXA2, NPAS3, ZNF253, MAFB, SIX1, SORBS2, MAFK, GLIS3, HIF1A, ZNF385D, HOXD8, ZNF829, ZFP36L2, SREBF2, SNAI2, NFIA, HOXB5, XBP1, ZNF334, CSDC2, KLF9, LEF1, ZNF100, ZNF208, PCGF2, ZNF395, ZNF665, GRHL1, TSC22D4, ZNF711, BACH2, PRDM7, ZNF347, SOX17, BCL11A, TBX3, SMARCA1, H1-6, SOX11, ZNF214, SP7, ETV3L, DZIP1L, TCF23, ZMAT3, GLI3, TRIM23, CASZ1, KLF7, PRDM16, DMRTA2, NEUROD4, NFE2L2, KLF6, CDX2, JAZF1, GRHL2, ZNF117, GATA5, SKIL, PKHD1, ASCL1, SP5, PLXNA2, BMAL2, PAX7, ZNF738, FOXG1, E2F5, SOX1, IKZF2, ZNF626, SOX21, MESP2, PLAGL1, DSP, ZNF703, ID3, DMRTB1, GRHL3, PRRX2, ZNF662, TET1, ZNF358, FEZF1, RORB, RAPGEF5, SOX18, BARX2, NFE2L3, PLXNB3, ST18, OVOL2, PRDM5, ZNF239, TRPS1, NHLH1, ZDHHC11, HOXB6, CEBPB, MSX1, ZNF20, ATF5, MAFF, HEYL, POU3F3, EBF3, CREB3L4, PAX6, GLIS1, HOXB9, ARX, SALL2, ZEB2, RGS9, NR2F2, ETV4, FOS, OSR1, HES6, ZNF479, FOXP2, ZNF488, FOXC2, ZNF804A, NCOA3, ZNF793, FLI1, ESRRB, ZSCAN10, PAX5, TEF, ZSCAN1, ZNF154, HOXD1, FOSL1, KLF5, WT1, BCL11B, RBM20, SUZ12, ADAMTS17, FOXJ1, ATOH8, ZNF462, HOXC9, ISX, NR6A1, PIN1, NR2F1, FGD1, RCOR2, HEY1, ZIC2, TCF7L2, ARID3B, HNF1B, PCSK6, MYT1, HEY2, FOXI2, TCF24, ZNF382, ZFP37, OTX1, PBX1, MAF, ZFHX4, ASCL2, LHX1, DBX1, CDX4, DZIP1, FOSB, BNC2, ZNF287, MESP1, TFAP2E, POU6F1, DLX1, TFCP2L1, MAEL, ZNF320, NEUROG1, JUN, HES2, LHX2, ELF5, NR1D1, MBD3, ZNF544, ZFP90, CREB3L1, PAX9, ZIC4, TAL1, ZNF141, MST1R, POU3F1, ZNF311, PROX2, ZBTB12, PLXNB2, MGMT, TEAD3, CENPT, TSHZ2, JUND, NFYC, PRRX1, HOXA7, EN1, ZNF454, PLEKHA4, FOXL1, GATA2, TRIM32, ZIC3, MYC, ZNF486, YBX1, ZNF512B, TCFL5, ID4
